Paper: PMC7211956
Gene lists read by software from the paper's tables and supplementary files (Rummagene). Names were converted to human gene symbols, whatever the organism studied; row order is not kept.

Column: pnas.1903125117.sd01.xlsx-PCARE_TAPdata_Table-Symbol; pnas.1903125117.sd01.xlsx-PCARE_TAPdata_ListByExp-Symbol
Genes (213): ACACA, KIF20A, BAG3, HSPA4, ATP5F1D, SRPRB, GSN, IFT57, CCT2, ARPC3, CTU1, HSPD1, SHMT2, CISD3, TUBA1B, MOGS, TMPO, HSPA5, FLNA, HSPH1, HSPA9, CCDC50, KRT5, KRT17, TUBB4B, LRP1, DSP, ARPC2, PRDX1, PRMT5, CAD, PSMD3, FLG, PFN1, IFT74, UBB, RUVBL1, AHCY, TYK2, LYZ, CASP14, KRT10, BCAP31, FBXO17, MYL12A, USP7, KRT14, BAG5, NUCLEOLIN, MYL12B, ARPC1A, MAEA, DCTN2, KRT9, HSPA1L, MAD2L1, GGCT, TMEM33, CANX, ARPC4, CCDC138, ACTB, DDB1, LRRC59, DSC1, FLG2, PCCA, KRT6A, CCT8, ANXA1, BAG2, ARPC1B, WDR77, CCT6A, HSPA8, PHGDH, LANCL1, PCCB, KPRP, VASP, GALNT2, EXOG, PRDX4, CCDC87, YWHAZ, PSMD2, TGM3, NIPSNAP3A, PPIA, ACTR3, DCD, CSTA, WDTC1, WDR26, OGFOD3, WASF3, JUP, CCT5, FABP5, PPM1B, PPP2R2A, IFFO2, PTPRF, TARS2, HSPA2, TMED10, KRT4, ATP5F1A, KRT13, ELL, PFN2, HSPA1A, KRT80, ATP5MK, NIPSNAP1, CCT4, ABCB1, USP9X, DCAF8, DCAF7, YWHAE, ERCC3, LIMA1, YWHAH, STUB1, HSP90AB1, CPAP, DSG1, S100A9, LCLAT1, DNAJC7, TMEM131L, CDSN, KRT2, PPP2R1A, CDK13, KRT6B, ABHD12, BAG4, PGAM5, YPEL5, GRPEL1, HACD3, CKAP4, MAPK1, PITRM1, ATP1A1, IFFO1, SKP1, CPVL, DNAJC10, ARG1, ELOB, XRCC6, PPP1R9B, PCM1, UFM1, HSD17B4, HSPA4L, ACTR3B, SLC25A5, FKBP10, HRNR, POLDIP2, PTPRU, TCP1, CS, TUBA1A, HSPA1B, ANXA2, VMA12, IMPDH2, TMED2, YWHAG, STX4, EEF1A1, FBXW11, GAPDH, SERPINB12, HSD17B10, KRT1, PRDX3, HYOU1, TUBB, SFPQ, RPN1, ESYT2, XRCC5, PPP2CB, PGRMC1, ATP5F1C, CCT7, YWHAB, SUGP1, ATP5PO, IRS4, ALB, MYH9, SLC25A3, ABCB10, PIP4K2C, RUVBL2, BSG, AIFM1, GID8, THOP1, ATP5F1B, ENAH, KRT78, SRPRA, KRT16, KRT6C, HSP90AA1

Column: pnas.201903125.nxml--Gene_symbol
Caption: found to potentially interact with PCARE in both the Y2H and the TAP assay (**Table 1**)  Proteins identified in mass spectrometry (TAP) and Y2H experiments with PCAREOGFOD3PITRM1UFM1VASPABCB10ABHD12ACTR3BARPC1AARPC1BARPC2ARPC4BAG3BAG4CSELLFBXO17FBXW11GALNT2HSD17B10LCLAT1NIPSNDPAPFN2PIP4K2CPPP1R9BSRPRA
Genes (20): KANSL1, GOLGA3, AKAP9, SPTBN2, ACTN1, EMILIN3, CDR2, KIF20A, CEP295, SPTBN5, IL4I1, TAX1BP1, ANKHD1, IFFO1, ARPC3, ACTR3, FILIP1L, CCDC150, WASF3, ENAH

Column: pnas.201903125.nxml--Gene_symbol_1
Genes (24): ARPC1B, ELL, FBXO17, GALNT2, ACTR3B, PPP1R9B, HSD17B10, OGFOD3, PIP4K2C, PFN2, ARPC4, BAG3, ARPC2, ABCB10, SRPRA, ARPC1A, FBXW11, PITRM1, LCLAT1, VASP, BAG4, UFM1, CS, ABHD12
